Paper: PMC11723915
Source: Rummagene, which extracts columns of genes from supplementary tables. Genes are given as human symbols even where the study used another organism, and not in the table's order.

Column: 41598_2025_85471_MOESM2_ESM.docx-0-Supplementary_Table_2_A_set_of_321_genes_for_bioinformatics_analysis_1
Genes (56): ABCC3, ABCF3, AK9, AMT, ARFIP1, ARHGDIG, BDKRB2, BRSK2, CACTIN, CCDC66, CD40, CLDN18, CST7, CTBS, CTSW, CYP4B1, CYP4Z1, DNTTIP1, ERICH4, EXOSC5, GAA, GGA3, GLIPR1L2, ID1, KANSL2, KIAA1586, KIF17, KLB, KNDC1, LARS1, LIN52, MPHOSPH6, MRS2, MTG2, NAPG, NICN1, NMRAL1, ORMDL1, PDCD6IP, PGCKA1, POLR3G, PPWD1, RGS11, RPA3, SERPINB10, SGCG, SIGLEC16, SLC49A3, SNX32, STK31, TPSD1, TUBB2B, WFDC3, ZNF160, ZNF33B, ZNF566

Column: 41598_2025_85471_MOESM2_ESM.docx-0-Supplementary_Table_2_A_set_of_321_genes_for_bioinformatics_analysis_2
Genes (57): ACVRL1, ALDOB, ARHGEF4, B3GNT8, BEND6, BIN1, BOD1L1, CADM2, CAST, CBLN3, CCDC125, CCDC40, CDIP1, CENPN, CFAP161, CHRNB1, D2HGDH, DPF2, FAAP24, GALNT10, GNB3, HDAC10, HMOX2, IQGAP1, KLHDC8B, LIG3, LOC102723407, MAN2C1, MCC, MED16, MMUT, MRPS7, NAT14, NEK1, NFYA, OPN3, PACRGL, PLEKHA8, POP4, PRNP, PRODH, QRICH1, RPN1, RPS17, RSPO4, SGSM1, SLC6A1, STX2, TMEM230, TP53I13, TRAP1, TRIM23, TRIM61, ZFAND1, ZNF114, ZNF322, ZNF345

Column: 41598_2025_85471_MOESM2_ESM.docx-0-Supplementary_Table_2_A_set_of_321_genes_for_bioinformatics_analysis_3
Genes (53): ACP6, AFG2B, ARHGAP33, C4BPA, CCDC190, CDCA3, CELSR1, CHMP6, CROCC, DCT, FSIP2, GALNT3, GOT2, GPA33, GRK7, GTPBP10, HMCN2, IGSF11, IL22RA1, JAML, LURAP1, MAP3K2, MIF4GD, NOMO3, ODAPH, ORAI2, P4HA3, PNP, PPIA, PPIL2, PSD4, QDPR, RCC1, RFFL, RPF2, SECISBP2L, SERPINB8, SH3BGR, SPATA32, SSPN, SULT1A1, TBC1D9B, TFPI, TGFB1I1, TMED8, TMEM143, TPSB2, TRIT1, TTC27, WDR93, WNT2B, YWHAE, ZSCAN23

Column: 41598_2025_85471_MOESM2_ESM.docx-0-Supplementary_Table_2_A_set_of_321_genes_for_bioinformatics_analysis_4
Genes (63): ALS2, ANKRD13B, ARF3, ARL3, ASB8, ASNSD1, ATP1B2, BCKDHA, C16orf86, CARMIL3, CCDC77, CYP4A22, DAD1, DDX6, FAM3D, FUBP1, GBP3, GRK1, HBZ, HMGN4, HOXB5, ING5, KCNN3, L1TD1, LKAAEAR1, MPZL3, MTMR11, MYO5A, MZT2A, NUP85, PCDHA10, PCM1, PCMTD2, PHF11, PITHD1, PLXNA1, PNMA8A, PODNL1, PRELID1, PYGB, RBL2, RBP4, RNF157, SEMA4D, SGTB, SLC25A13, SNUPN, SORCS2, STING1, TDG, TDRD6, TGOLN2, TMEM218, TSPYL5, UCP2, USP48, UTP23, VIPAS39, WDR25, ZFAND2B, ZNF30, ZNF320, ZNF578
